Paper: PMC11850035
Source: Rummagene, which extracts columns of genes from supplementary tables. Genes are given as human symbols even where the study used another organism, and not in the table's order.

Column: painreports-10-e1248-s001.pdf-0-Gene
Genes (10): ABCB1, CYP1A2, CYP2C19, CYP2C8, CYP2C9, CYP3A4, CYP3A5, HTR2A, NAT2, OPRM1
